Paper: PMC7049692
Gene lists read by software from the paper's tables and supplementary files (Rummagene). Names were converted to human gene symbols, whatever the organism studied; row order is not kept.

Column: gkz1213.nxml--Symbol
Caption: To further investigate on splicing factors involved in Doxo resistance, we focused on the 4**1**  List of splicing factors regulated in MCF7-DoxoR versus MCF-7 cellsIGF2BP2IGF2BP3SNRPNIGF2BP1RBM7CPEB1ELL2KHDRBS3DHX35ZRANB2CWC22QKIRBM11SYF2ELAVL2RBM9MAGOHCELF2DEKRBM47ESRP2RBPMSBCAS1TTF2JUPRBM23TRIM24LEO1RBM24SRPK2PCBP3POLR2JZFP36ZFP36L2BCAS2SRRTSNRPA1HNRNPABESRP1HNRNPUL1PRPF4
Genes (41): BCAS1 BCAS2 CELF2 CPEB1 CWC22 DEK DHX35 ELAVL2 ELL2 ESRP1 ESRP2 HNRNPAB HNRNPUL1 IGF2BP1 IGF2BP2 IGF2BP3 JUP KHDRBS3 LEO1 MAGOH PCBP3 POLR2J PRPF4 QKI RBFOX2 RBM11 RBM23 RBM24 RBM47 RBM7 RBPMS SNRPA1 SNRPN SRPK2 SRRT SYF2 TRIM24 TTF2 ZFP36 ZFP36L2 ZRANB2
